Paper: PMC9636908
Source: Rummagene, which extracts columns of genes from supplementary tables. Genes are given as human symbols even where the study used another organism, and not in the table's order.

Column: pnas.2211194119.sd04.xlsx-BPHunter_pathogenic_BP_variants-GENE
Genes (43): RB1, CAPN3, USH2A, TSC2, BTK, TH, COL5A1, L1CAM, ITGB2, SLC25A20, VMA21, XPC, NPC1, ABCC8, F9, NTRK1, MSH6, BBS1, FGD1, CPS1, CFAP410, IKBKG, CD40LG, VWF, ITGB4, HEXB, SLC5A2, DYSF, KCNH2, COL7A1, FAS, LMX1B, UROS, F8, ENG, COL4A5, ALPL, CDT1, MSH2, MLH1, LCAT, FBN2, LIPC

Column: pnas.2211194119.sd05.xlsx-BPHunter_COSMIC-GENE_1
Genes (101): PPP2R1A, CHMP6, TMED2, PSMB5, TP53, ATR, RBM10, SMAD2, NUP93, DFFA, SUN1, HSP90AA1, GTSE1, PPP2R5A, DNM1L, BLM, ORC5, PPP1R12A, CCNE1, NF1, POLD1, ETNK1, KMT2C, CDK11A, RSF1, UMPS, PMS2, CFLAR, CEP192, CEP250, CD44, HAUS7, SRC, ERCC4, ACTR1A, SEC61A1, PIAS4, ANAPC15, AXIN1, MCM3, SFPQ, MSH5, GMPR2, GTF2H1, NUP54, SMC1A, CPAP, POLB, KRT18, CD69, CIITA, ERBB3, CENPK, MLH1, CTNNB1, CDC20, ADA, CASP1, AKAP9, FDXR, BCAM, CDKN2A, SMAD3, HUS1, CREBBP, BRCA1, ARID1A, NUP88, LPIN3, PSME4, PRKACA, PIK3R1, MIS18BP1, PPP2R3B, RAB2A, PSMD2, SPTAN1, DICER1, F2, MDM4, FHIT, NT5C3A, NUF2, CDK2, YWHAZ, PSME1, BAP1, CHTF8, PDE6G, PSMA3, ERCC2, SDCCAG8, BUB3, CEP164, FBXO11, CKAP5, CHD4, NCAPD3, ANAPC1, NUP133, CDK12

Column: pnas.2211194119.sd03.txt--GENE
Genes (608): KATNIP, SMAP1, PPIL4, SMAP2, CCDC28A, KIF6, INTS8, SLC9A8, MYO10, CLCN7, CACNA1A, RNF220, TEDC2, CAPN2, GPN2, PPME1, CACNA2D4, TSPY4, KRTCAP2, PARP1, NAA60, SCN5A, TMEM181, PSME3IP1, TRIT1, EXOSC2, TUSC3, MLXIP, DRC3, PHYH, RAB6A, DONSON, PDCD11, ERICH6, LRGUK, AHCTF1, PEX16, VASH1, SLC9A6, SCN3A, EIF3K, CACNA2D3, AP4S1, ZDHHC9, PIGB, SRP68, DIAPH2, SPCS2, IFT80, SCN4A, MBTPS2, ALG8, RAB41, DIAPH1, ZDHHC17, CHD1L, TMEM107, DOCK5, NUP160, USP2, NAPG, TMEM87B, ATG3, INTS4, WLS, XPO5, ZDHHC5, SLC12A5, EXOSC9, E2F1, ZDHHC19, TM9SF1, VASH2, WDR91, CPLANE2, THOC2, PDE6D, CACNA1I, SRSF12, C14orf93, TAF1C, ARPC5, TRAPPC8, DOCK3, SLC12A7, CEP126, GARNL3, ZC3HC1, VBP1, TCTN1, PLCB3, CFAP44, CEP170B, IFT74, STXBP5, VEZT, PEX5L, SLC8B1, HTT, RCL1, MORC3, TMEM150B, CAMKMT, TCEA1, AIRIM, TRAIP, CCDC43, TNPO1, VAC14, MLST8, CTAG1A, NUP155, PPP2R2B, UBA3, HDHD5, TSPYL2, GAK, DCTN3, RMP64, POLA2, MYO1F, CDIN1, EML2, USP14, LAGE3, MATN3, E2F5, EIF4G3, TGS1, MYH10, POLR2K, CCDC134, ZNF207, MYCBP, MSH3, HSBP1, VPS35, COA3, ZC3H6, SSU72, LMBR1, SCN8A, SLC66A3, PLCB4, RNF175, RELCH, SLC12A4, TRAPPC2, ODR4, VPS16, DNA2, INO80D, CHD3, ZDHHC1, FIG4, CACNA1E, SLC44A5, CRAMP1, RINT1, TNPO2, NOP2, ATP6V1A, PSMC4, NUP210, MAPK14, DCAF4, ESRP1, CAPN1, MED14, NUP107, MAPK9, RPL4, CEP41, GOLGA7, RASGRP2, CGRRF1, LLGL1, MLXIPL, CRTC1, RASGRP4, SLC30A5, TRAPPC2L, ATXN10, EML4, KCMF1, SPAG16, CDC45, CHD4, TTC23L, NOL8, ZC3H8, TMEM161A, RASGRP3, SLC9A7, ACTR10, NR2C2AP, BRF1, CACNA1D, IFT122, HAL, HNRNPM, PRIM1, RFC5, FAM194C, RECQL5, SRI, SMYD3, LSM12, CTAG1B, AP1M1, RTTN, PUS10, MAPK8, TTC23, POLR3C, INPP5B, DCP2, ACTL6B, GPAA1, WDR41, GBP3, ARAF, ZFC3H1, CLCN6, BRCC3, MAPK13, PCTP, ACTMAP, NAA16, RALGAPA2, TSPY10, E2F6, ALG6, PLCD1, AP2A2, ZDHHC8, GNL3, IPO5, NAA38, TMEM150C, GBP4, ARMC9, GBP1, SCN10A, RANBP17, SPTSSA, NCBP2, MYH14, CAPN3, CACNA2D1, SLC35E3, LSG1, TSPY3, SCN7A, RABL2B, CYBA, XDH, CCNT2, DYNC1LI1, SLC9A9, TMEM80, MORC4, FCHO2, GFUS, SETD1A, EDC4, MCF2, EIF3I, SMC3, CIBAR1, GBP5, GATD3, TRAPPC9, RMC1, ZDHHC11, IP6K2, GBP2, POLE2, HARS1, HSBP1L1, AP2A1, NUP205, PTEN, CACNA2D2, VPS52, TBCK, SLC12A9, CEP170, OCRL, CDK5, DMC1, GPHRB, TSPAN13, NAA20, WDFY2, ZPR1, SCN11A, GCA, SUDS3, IPO11, CCNT1, SPCS3, RAPGEF3, ARL16, OCA2, MAPK10, PCYT2, RABL2A, IP6K3, CUEDC1, COG6, BTAF1, KIAA1328, TMEM33, CFAP69, ZDHHC13, XPO4, TM2D1, CEP164, BRMS1L, RNF123, RAPGEF1, ALG3, ALG12, ELP3, SMPD4, DOCK2, DOCK1, SLC35B4, CAPN13, RASGRP1, ERICH6B, TBCE, SLC25A30, MYO1E, MATN4, TAF7L, AP1M2, RNF121, TMEM41B, BRAF, TCEA2, HNRNPLL, LAMB4, CRYZL1, CDC50A, CUL4B, BAZ1B, AGBL4, DOCK4, SLC12A6, BABAM1, HPS1, CACNA1C, DERL2, XPO7, DERL3, ATG9A, MTBP, MYO7B, E2F3, IP6K1, RHBDD3, DDX54, LMBR1L, HFM1, USP21, SLC66A1, MED23, SGIP1, RAPGEFL1, OXCT1, IK, MAEA, POLR2E, GOLGA7B, CUL4A, MYH9, CSNK1G1, NLK, SCN9A, GTF2H3, SPAG17, STX6, GAR1, TCEA3, PPP2R2A, CTNNBL1, PPP2R2C, MAPK11, SFI1, CHD5, PSMA1, RPP30, E2F2, PCNX1, SBNO1, EED, SPO11, MAGT1, SSR2, CUL1, SRPK1, UBE2H, UBL5, INTS10, CSMD3, CNEP1R1, CIP2A, MAPK12, CAPNS1, DCAF1, ELOF1, POLR1E, HARS2, RNPC3, ARL2, TSPY8, DDB1, DRAM1, NAIP, VPS35L, RAF1, MATN1, LRMDA, STX8, PHB2, GBE1, SNRPE, POLR3H, CACNA1B, PPP5C, CAPN11, RALGAPA1, PLCH1, GPN1, ARMH1, CRNKL1, STX10, ASCC2, C14orf39, INSIG2, MAPK3, MCTS1, KANSL2, ORC3, FHIT, CACNA1H, VPS41, ACTL6A, TXNRD2, PCID2, IFT88, ZDHHC16, SACM1L, MYSM1, CATSPER1, EXOSC1, FAM227B, NOL11, CRTC3, ZDHHC14, AOX1, WDR27, MTHFR, C5orf34, UBXN4, DERL1, WDR11, CATSPERT, SBNO2, SRSF10, MROH1, FCHO1, ADAT2, SPG11, E2F4, TSPY2, HIP1, RHBDD2, MYO7A, NCBP1, HNRNPL, PCNX3, TSPY1, DRAP1, LZTR1, DNAAF9, SLC25A14, GBP7, DCTN6, PLCB1, SOX5, C18orf63, SSR3, MYH11, SCN2A, FRA10AC1, CUL2, BRMS1, TMEM161B, PIGN, EEIG2, SMS, ARPC5L, CACNA1S, INSIG1, TEPSIN, RABGGTA, PCNX2, MAPK1, TMEM87A, DDX18, SRP72, TMEM150A, CATSPER2, USP10, GBP6, MIOS, CACNA1G, RAB6B, DAP3, TCTN3, GMFB, PLCZ1, PLCB2, MYEF2, SMYD2, AP4M1, ERCC5, EPAS1, SRPK2, HMBS, MCMBP, SLC44A4, MATN2, TMEM231, RAPGEF5, CAPN9, APPBP2, C17orf75, CACNA1F, DRAM2, DYNC1LI2, TCP1, IPO9, GOSR1, EXOSC5, TSPAN31, CCNK, FKBP3, CRTC2, DRG2, TRAPPC10, TMEM258, AP4E1, COL4A3, LSM5, PALLD, MAU2, EXO1, SPC24, CIAO2B, MEI1, TAPT1, UFD1, STK11, TMEM44, HECTD2, NEDD1, PROX1, XRCC5, KIFAP3, WDR1, CNIH4, CTAG2, OBSCN, CNST, WDFY1, EML3, SELENOM, GPHRA, LLGL2, STXBP5L, HIP1R, VPS25, IPO4, NAT10, DIAPH3, MTG1, TAF2, NAA15, EML1, RPF1, MARCHF6, RFX5, PFDN5, RAPGEF4, PDPK1, NUP210L, ZDHHC18, SRPK3, PPP2R2D, PYROXD1, SCN1A, ZC3H4, UPF1, MAJIN
